Paper: PMC7025707 (part 1 of 2)
Source: Rummagene, which extracts columns of genes from supplementary tables. Genes are given as human symbols even where the study used another organism, and not in the table's order.

Column: peerj-08-8504-s005.docx-1-Gene
Caption: in the MSS/EMT molecular subtype (HR = 2.467, 95% CI [1.198–5.081], p-value = 0.014) (**Table S1**)  Relationship between expression modules/hub genes with DFS within gastric cancer molecular subtypes in the training dataset and gene set enriched in gastric samplesRelationship between expression modules with DFS within gastric cancer molecular subtypes in the training dataset. Relationships between hub genes in module brown with DFS within GC molecular subtypes in the training dataset. Gene set enriched in gastric samples with COL8A1, FRMD6, TIMP2, CNRIP1 and GPR124 high expression  Click here for additional data file
Genes (9): MRC2 DDR2 ADGRA2 CLEC11A CNRIP1 TIMP2 COL8A1 FRMD6 BGN

Column: peerj-08-8504-s002.xls-black-genesymbol
Caption: complete list of network indices (kME and k.in) for each gene are presented in **Data S1**  Summary of gene distribution in the identified WGCNA modules and the results of survival analysis for the 5000 genes in the training dataset and the validating dataset  Click here for additional data file
Genes (43): FIP1L1 SAAL1 SUPT16H ZWILCH PSMC3 ERCC8 MSH6 BUB3 CNOT9 FBXO22 GPN3 UBE2N GSTCD UTP15 RFX7 DHX15 G2E3 TYMS ABHD10 WAPL MARS2 CTDSPL2 NUP58 MIS18BP1 SAE1 NEDD1 MFN1 YRDC GTF2H2 SFPQ SENP1 CCNE2 RPAP3 GAPDH HNRNPDL MAD2L1 RRM1 HNRNPF TIMM17A RLIG1 SCO1 HAUS6 OSGIN2

Column: peerj-08-8504-s002.xls-blue-genesymbol
Genes (361): FERMT3 TMEM9 MST1 CLEC2D IL12RB1 LPXN RCSD1 FCGR2C CD300LF CX3CL1 TBC1D10C KCNJ15 XRN1 NMNAT3 GIMAP2 CHST11 LCP2 GLIPR2 AKR1B1 IKZF3 C21orf91 BTG1 EOMES SAMD9L CMKLR1 NTPCR C17orf100 UBE2L6 PDK1 GIMAP1 DAPP1 CREB3L2 NT5C3B CEP120 RASEF DNAJC5B AAR2 RNF213 HPSE HTRA4 TMC8 EPSTI1 FKBP5 GRN TFEC GPR34 CLEC4E APBB1IP HCST CYBC1 AKAP5 SPRED1 TRAFD1 ARHGAP25 PRF1 LY9 YAE1 FAS TMEM117 PKHD1L1 MAP4K3 CYSLTR1 NAMPT CLEC12A SCML4 BANK1 EMB TSPAN33 ARHGEF3 SLAMF6 SLAMF7 SGK1 BTG2 MS4A1 GIMAP6 MAPK8 C1QC PIK3R5 USP15 ZDHHC11 FCHO2 BEND4 UBQLN4 DOCK8 MMP24 LYSMD1 GPR158 C1QA MS4A14 ANKFY1 GAB3 FPR3 NABP1 FCER1G MAP3K1 DCP2 IL6R NAGK TCL1A TMEM250 MDFIC ETS1 SOWAHA THEMIS CARD16 CPNE5 LILRB1 PCED1B HOXB7 SEMA4D ARHGAP15 SIGLEC10 CYRIA ARFGEF3 GNB4 PLEKHO1 ANXA2R DNAJB9 SLC16A6 PIK3AP1 LAPTM5 SLC25A13 MCOLN2 GPNMB MANBAL ASAH1 RILPL2 TNFSF13B PLEKHA2 LYSMD2 BOK RAPGEF6 MS4A6A IFIT2 CELF2 SLC41A3 TENT5C GPR82 UBA7 EPPK1 TIFA MCUB TMEM216 SOCS3 SIGLEC1 IFFO1 CIART FCRL3 HACD4 CTSB KCNH8 BLVRA BST2 FITM2 IFI30 SFMBT2 FGFBP2 EVI2B ARHGDIB PLEKHA1 DOK3 SRGN RASSF4 PRDM1 CDCA7L COX20 CD274 CTSC TAP2 IKZF1 CXCR6 SHFL CYLD LRP6 PPP1R16B CD80 CCL18 FARP1 C1orf162 PXMP4 HS3ST3B1 LIPA SRR DERL3 FAM78A STAMBP FAM20A RTL10 TIPE2 ARHGAP9 C9orf72 FCHSD2 TLR4 GBP5 OAS2 SUSD3 RIGI CD84 SUCNR1 GLIPR1 TSEN2 SMAP2 P2RY10 CMTM2 NAAA ATP6V1C2 RESF1 XAF1 RASSF5 CD163L1 EPB41L3 GBP1 C1orf56 CTLA4 NELFCD NPL MPEG1 APOL6 PGAP3 MAFB STK17B SOWAHC PXK CALHM6 IL7R NXPE3 CCL5 PARVG SSH3 RUBCNL ITGAL IFIT3 PAG1 LRRC8C HDAC11 CD44 PREX1 IRAG2 JAK3 CD5 RGS18 PPP1R18 PHGDH KLRK1 GPRIN3 GGTA1 PLXDC2 C16orf54 MEI1 GID8 ADA TMEM17 MOB3A AHCTF1 PROK2 PPP3CC SAMHD1 CD72 MIB2 SAMSN1 TLR8 RAB42 RAB8B BTN3A3 PTAFR OSCAR RGS1 MFSD1 P2RY8 TOX2 LRRK2 SOCS7 FGL2 ERAP2 DDX60L FYB1 LGMN UBXN10 SPRYD7 MTLN COTL1 WDR72 CR1 IL4I1 CSF3R STAT1 TINF2 IFITM2 RASAL3 MS4A4A GIMAP5 SNX20 PLXNB1 ITPR1 CHST12 CTSS CD40 WIPF1 MS4A7 RAB30 SNX10 KLHL6 SLC9A9 CSPG5 DEF6 ST8SIA4 GSTO1 VSIR METAP1D VPS13C CCDC69 SPIN3 FDCSP ADAP2 SLC12A6 SP110 CLEC7A PLAU IFNAR2 ARHGAP30 SLCO2B1 NLRC5 STING1 CD96 CD14 CD52 FCRL5 GIMAP7 STAT2 JAML RNF166 JAK1 MT-ND2 LST1 RAB39B CAMK2N1 MYO5A TAGAP TMEM273 ITGB2 CLEC2B NAGA SWI5 GPR84 GNLY NOL3 GM2A CTPS2 GAPT IFITM1 RIN3 GLCCI1 ADORA3 IL18BP ANKRD44 SLFN11 KIAA1549 PPP1R9A STAP1 NFKBIA LRPPRC

Column: peerj-08-8504-s002.xls-brown-genesymbol
Genes (326): SMIM3 FKBP14 ST6GALNAC5 PAPPA GNA12 GOLT1A VIM CD59 EPB41L5 CALHM2 ENTPD1 AP1M2 GLIS2 BEND6 PTHLH IGFBP5 MARCKS MEDAG SULF2 CLEC11A ZNF789 FST RASSF8 CPNE8 SDK1 ARRDC3 ALPK2 HAS2 DKK3 NREP DCN CD109 WWC2 CREM GFUS PRRX1 ASAP1 C1orf210 BDH1 CCDC3 GREM1 COL12A1 SGTB OVOL2 TIMP1 ASPN QKI ZNF532 ZFAND2B CORO2A BTBD19 CGN OGFRL1 UNC5B SHISA2 VCAN ADAM12 ITGBL1 HEY1 ELF3 FAM13C GPR161 DAB2 COL11A1 OSTM1 METTL25B OR2A4 MAP4K4 ANKRD13A GLT8D2 RFLNB C1S GJA4 KIAA1958 EGFLAM DLL1 WNT5A AFG3L2 ADAMTS12 SAMTOR NES TRPS1 THEM6 KIRREL1 ZEB2 GPX8 HOXB13 SEMA4C ESRP1 C8orf34 CCL26 RNF144B CHDH GUCY1B1 EMP1 COL6A3 CLEC14A ARHGAP31 FGD5 ERG P4HA3 NTM L3HYPDH BPNT1 ANTXR1 MYCT1 POSTN SHANK3 S100PBP LCOR LIMS3 TRPT1 CHMP4C RAB17 IL20RA CDS1 CAVIN1 AEBP1 GPR85 LTBP2 CMTM3 BNC2 HIC1 MARVELD1 PI15 SOX17 RSPO3 THAP4 TIMP3 TMEM200C ADPRH ADAMTS5 MMAB SFRP2 CCDC80 FLT1 BCAT1 CFAP69 PTGS1 RHOJ PCDH17 TM4SF18 LLGL2 TMEM109 PLEKHG1 TMEM119 TPRN EID3 ADAMTS9 CXADR CCM2L GLI3 TIMP2 ERBB3 NR3C1 ESRRA PLS3 LAMB1 COL1A1 OCLN GPR176 IGFBP7 CLMP ECHS1 ENTPD6 HSPG2 DDR2 PWWP2B CENPV PODXL GRTP1 TSHZ3 LNX2 RASGRF2 CLIC4 GLIS3 RCN3 CYYR1 HOOK3 RBKS FIBIN CNRIP1 CSGALNACT2 C6orf136 GPR68 CCHCR1 RIDA GPRIN2 GUCY1A1 PDPN PLXND1 CTHRC1 BCL6 GALNT15 GJA1 ZNF57 CMTM4 PARS2 ZDHHC23 NIN HTRA1 ADGRA2 CCDC88A LZTS1 TCF4 IGSF9 COL1A2 RORA FBLN7 AHNAK2 ROBO4 OR51E1 HIP1 DNAJC22 YBX3 TMEM125 B3GNT9 GPRC5C JCAD NECTIN4 EHD3 AFAP1L2 CALD1 ADCY4 SPIRE2 RUNX2 EHD2 CHD1L CALHM5 BGN EMCN CCN1 SOX7 PANK1 VASN MRC2 CISD3 ZNF521 INHBA CPXM1 RASA3 EBF1 RAB25 GASK1B SLC24A3 ZNF469 TGFBI SH3BP5 HECW2 AFAP1L1 ADAMTS2 IGDCC4 FYN COMTD1 SHE MRAS RAB11FIP4 ESAM HOXD8 ATP8B2 SDR42E1 FN1 DOK5 EDNRA C1orf226 CREB5 FKBP7 TAFA1 CNN3 GJA5 SNTB2 MCRIP2 CC2D1A C11orf96 TIPE1 FRMD4A COL8A1 AGPAT4 RGCC ITGA5 TSPAN11 TMX3 MOXD1 TMEM106C TSTD1 SGIP1 ITPRIP PREX2 TWSG1 LUM MCC PPIP5K1 KLHL5 DPYSL3 COL3A1 VGLL3 CERS5 ECSCR TNC PET117 FRMD6 RSPH1 IGFBP4 SH3RF3 ACVRL1 CHST14 COL5A3 KIF21A FAM167B PDGFC CCL2 PLEKHJ1 FNDC1 POGLUT3 RBMS1 NIPAL1 TTYH2 TBX2 EPB41L2 SH3PXD2B MEGF6 PTPRM ALDH1L2 GPC6 PPP1R16A IKBIP

Column: peerj-08-8504-s002.xls-green-genesymbol
Genes (88): CREBZF DOCK9 TRMT13 TTLL5 SLC26A6 KRR1 UGP2 SLC38A9 CCDC93 CAPN1 PDCD5 MTMR9 CCDC14 MED13L ATP6V1H XRCC5 NF1 CDC14B SOS1 LENG8 ARHGEF7 TRA2A RPS15A URGCP NDUFS8 PCBP2 ANKHD1 COG2 CSNK1A1 CDK3 FBXO9 PILRB TMEM267 RBM6 EWSR1 FNBP1 MORF4L2 PTK2 HNRNPA2B1 STK4 PTPRK TJP2 TMEM43 SNAP23 U2AF1 NRDC CDK13 PPP6R3 ZNF207 SORL1 GPATCH2L FNBP4 SCAF11 CCNL2 PNISR MBNL2 CBX3 DNAJC7 RPS24 NBPF1 NUMB PELI1 TAF15 USP24 KIDINS220 ZNF493 COX17 SPATS2L USP34 ANKRD10 STRAP GPATCH2 MINDY1 RIN2 ARID2 JMJD1C CENATAC UACA SPG7 SFXN3 PSMB7 ZNF862 YLPM1 MKNK1 OGA TRAPPC10 PRPF38B NSUN6

Column: peerj-08-8504-s002.xls-red-genesymbol
Genes (93): RSF1 SYPL1 ZCCHC9 KBTBD4 RANBP9 CDC50A ARPC5 PAFAH1B1 ZNF654 MOB1A NUS1 GOLGA7 C3orf38 FYTTD1 ZNF616 UEVLD MATR3 MAN1A2 DCUN1D1 CD58 CCDC126 ZNF644 RYK TOR1AIP1 ZFR OXR1 FNDC3A INPP5A PCNP GFM2 HNRNPUL2 ZC3H7A METTL9 RHOA COMMD10 PIK3C2A LACTB SKIC3 GLUD2 CCSER2 GHITM PECR SLC33A1 PTPN12 USO1 HECTD1 ADAM9 SCAMP1 C5orf22 SLC16A1 NRBF2 SRPK2 MTNAP1 FRYL SLC39A6 DCTD PLEKHF2 WASHC4 PSMD10 ZNF75D SEC23IP PRMT9 MTPN SOS2 SMCHD1 WDR6 CD46 TRAM1 RBMXL1 PIGC CTTNBP2NL KBTBD2 CAB39 CTNNA1 EIF4A2 PDE8A PDP1 ARFGEF1 ROCK2 XRN2 SLC30A5 RBM7 TMEM165 NLK PIGY VAMP3 MAP3K7 CCNG2 ZNF146 UBA5 TPR PICALM ARHGAP5

Column: peerj-08-8504-s002.xls-turquoise-genesymbol
Genes (972): ACTR3B NTN1 SACK1D PLAT MTG2 MYEF2 CSNK2B CDC42EP3 SMURF2 MAL2 SEC63 EXOSC5 BOLA3 SEMA6D SLC30A1 NIPSNAP3B BAG2 PDPR GCAT ABHD17C NIPSNAP1 PGR NEXN PPIF VAPA PIM3 SIGMAR1 NR2F2 CPED1 CSTF1 C14orf132 CAVIN2 ACOT7 ILK KLHL13 INTU SMOC2 LRRC1 SRPRB ASB2 IGF1 DNAAF5 MUC13 SLMAP SHLD1 KPNA5 MIPEP FAM117B COX15 GDF15 DNAJC18 PFDN2 NAA38 MAP1B ARL14EP PGK1 CEP85L HPS3 LRRC57 PROSER1 CDK12 KANK2 IRAG1 CANT1 ECRG4 TMEM150C ANGPTL1 ZNRF2 ARL10 GPR39 VTA1 YARS2 BAIAP2L1 CNTLN AGPAT2 DLC1 SOAT1 NDST2 NABP2 BEND3 MAPKAP1 LAMTOR2 WDR75 TTLL7 DCP1B PRSS23 CTU2 LACTB2 MRPL48 FBXO45 DCAF13 HDGF MAST4 MOV10 ANKEF1 PEAK1 LRCH1 EIF4E3 PER1 DEF8 CRISPLD1 KLF8 RABEP1 ZC3H13 KIF1B MTURN PLN VEGFA PDK3 RNF150 ZNF569 FCER1A ROR1 PNMA8A CCDC146 RNF38 SLC33A2 NKIRAS1 DNER PSMG3 ENAH PABIR2 NFIB DGAT2 DENND2A FZD8 SERTAD4 ZFP82 CLK4 NRXN3 MYLK CDCA7 MRPL44 TMX4 RHPN2 ZNF512 MAP3K20 CLIP4 PNP KIF22 RTN4IP1 RANGAP1 ZNF84 AMOTL1 PAK1IP1 TFB1M F11R UBE2QL1 FAM229B STYXL1 RAB23 GRHL1 EI24 TMEM41A MREG PI3 PRMT2 RFX2 ZNF844 WDR77 CD36 DNPH1 TKT ZNF436 SETBP1 SELENOW COQ2 SLC25A10 PTPRB ANTXR2 GJC1 PLSCR4 MCM8 CXorf38 ATP11B MPZL3 VARS1 DBT BMPR1B GDAP2 ZNF331 PDLIM4 ADGRD1 SNRPA PCDHB10 FSAF1 APH1A DHCR7 APH1B BRI3BP GNPNAT1 INF2 PGAP2 EXOSC3 PTPN14 LRRC37A2 ZNF138 FBL PRICKLE2 ZNF518B TMEM87A OSBPL6 TMOD2 NCEH1 IRF2BPL DDX11 BCL10 ZC3H6 C2orf69 MROH6 ARHGAP28 SMAD9 TSHZ1 NAPRT SKI ATRIP ATP11A L3MBTL3 RBPMS2 ARLN MRPS34 FSTL1 LRIG1 HHIP UBE2Q2 ERMP1 PNMA1 GUF1 GPT2 SGSM2 CYFIP2 ANKRD29 C17orf58 CDC23 SCN7A GFRA1 TBC1D7 MYEOV RITA1 INMT RBM43 TXNDC9 GPR155 VAV2 ARRDC4 GPRASP2 RNLS CRTAP SPRING1 MRGPRF C1orf198 HNF4A CUEDC1 SP6 PREP LRRN4CL TNS4 OSCP1 MYLIP ITPR3 CHST3 BHLHE22 RMDN1 FAM162B ISL2 RNF126 VARS2 CNOT1 FAM91A1 CRYZL1 TUSC1 CEBPG CCDC110 EPHA4 EIF2B5 BCAN LARS2 PARP8 TRIB3 MCRIP1 MTFR1L SFXN1 MAMDC2 MTX3 ZNF585B PGM5 RGMB PTGDS MYO5B SLC25A15 ABRACL NCALD RALGAPB DSTN PDZK1IP1 CRIM1 ANKRD50 JAM2 TOM1L2 ANO5 ADCYAP1 UBE2E2 CLDN11 RNF149 SSPN IL17RD RAB34 E2F2 MYH14 CCDC9B C1orf53 STEAP3 EDIL3 GNPDA2 MSRB3 RTKN RALGPS2 PIK3C3 FAM120C CFL1 PJA2 YIF1B SURF6 C1QTNF7 RAB3C SPRYD4 LAMA2 TLCD1 MITF GMPPA AZIN1 CCDC92 AIFM2 TIGD2 LIFR LANCL2 HSPA2 EFEMP1 NEK6 CPXM2 PUSL1 NFKBIB TTLL12 C8orf76 SGCD CCDC43 CAPN15 RAB5IF FAM199X CCDC163 UFSP2 ZC3H12A EPHA7 NIF3L1 GAB1 AP1S3 DIPK1A TAGLN JMY TDRP CAMK4 PDE12 PCDHB7 LAMB2 ZDHHC12 GPX3 TMEM61 MYADM MTFP1 MEIS1 PHC1 MMACHC EXOSC4 BHMT2 CNNM2 PDIA6 ITGA1 CHRDL2 ZNF25 CERK F2RL2 CDCP1 FKBP11 APOD ZNF441 TRAM1L1 PITPNM3 GLE1 B3GNT5 MYOCD FDPS NECTIN2 SUGT1 ZNF502 ARHGEF40 ATG4D NAP1L5 ZSCAN18 ASCC3 CACNA1C ZNF559 HCFC1R1 ZNF879 TCF21 UBQLN1 RAB9B TUBGCP3 SMARCD2 UBAP2L MACC1 SERP2 KCTD15 RNF146 DHDH RPP25 ALG5 CARMIL1 PKIA GBGT1 PAPLN KDM7A PCM1 HMCES MRPS18A FAM110B ELL2 MAP9 HOXB3 ZFYVE21 NOP53 EIF1 TOMM34 PSENEN RPP25L ABI3BP NT5C3A CRB3 TMEM53 SNX21 ABT1 KDM1A PTN ZNF791 GASK1A PSMC4 PRKAA2 GSTA1 SNX18 PIERCE1 FMO2 MAP2 RSU1 NAP1L1 HDDC3 SNX8 SHQ1 GEMIN7 TSPAN2 VPS25 ITGA7 DHRS13 NLN MFSD2A NCBP2 ACTR3C TIMCC POLR1A ANKDD1A NOC4L FILIP1 LRATD2 SLC52A3 BOD1L1 FAM168A ARHGEF39 LNP1 MRPS9 CLN6 C2orf76 TEF PIEZO2 HECTD2 NOCT ARHGAP24 SCD5 MTPAP MRPS5 PIGW AKTIP SFN RAB14 ARMC7 MAP4 WLS SRXN1 PHLDB2 GRIN2D LRCH2 ARHGAP32 CFL2 INTS6L RAB2B OSR1 SNORC CUX1 NSMCE3 TRAP1 PDE1A SETD7 GRK5 PRR19 MYO19 IL17D TMEM70 TXNRD1 CNTN4 PRXL2B PHF10 CHTF18 BORCS7 FILIP1L LRG1 CLDN4 NUDT5 ARL5B TGFBR3 BOC ALG9 ZFX UHMK1 AKAP12 BRAT1 NELFA PTPDC1 TMEM200B TBC1D1 MXRA7 MYH11 ARPC5L CACNA2D1 TCEAL8 PTPN3 ZBTB4 EID1 LSAMP CNPY4 SLC2A1 COL4A4 GPR27 PAK2 CCDC137 FBXW9 ZC3H18 MYBBP1A RHBDD2 POLE DNAAF9 ARID4A GNAI1 TGFBR1 TMEM45B MDP1 LONRF2 ERCC1 ADPRS OVOL1 HNRNPL IGF1R CIBAR1 CYS1 TGFB2 ID4 PPP1R12A FBXO30 GPR180 DSEL NOB1 KRT18 SEC23B MRPL57 WRNIP1 TENT5B GYG1 SMAD5 NIPA1 PDHA1 FGFR1 HIPK3 DNAJB11 INAFM1 ZNF662 KIF9 C12orf57 ROGDI RUNX1T1 LAD1 SESTD1 LMTK2 SELENOP NDUFAF4 FUOM RBM4 JAZF1 C2orf15 ARMCX4 HSPB1 ANKRD35 THSD4 TMEM178A RRAGA SENP7 CARNMT1 MYO9A FAM241B PIGU MBD5 SLC14A1 ATOSA TAFA5 STARD9 TMEM52 FBLN1 ITIH5 PRELID1 SH3PXD2A SLC67A2 ZBTB9 KLF15 PCDH7 NR2C2AP TMEM25 CCDC34 DTX2 PRKD3 WSB1 DPY19L3 RGS5 OLFML3 CDON SIPA1L2 THSD7A IDH1 BMPR2 SNRNP48 SPESP1 PIP4P2 SLC35F2 HSD17B6 FUCA2 TLNRD1 CREBRF FOXRED1 SASH1 ETFRF1 GINM1 PALD1 MRPS26 SLIT2 PRIMA1 ZNF449 FER PRICKLE1 MROH1 RAB22A TRIM6 LTAP1 NBEA PHYHD1 ITGA6 STOX2 WDR4 SELENOM PLPP7 RERG ZNF583 SLC30A4 FAXC GRHL3 COL8A2 FBXO32 POLR3GL HOPX KLF7 KITLG TSHZ2 TLE2 EPDR1 SORBS1 FOXP1 SORBS2 SORD RABL6 TXNDC15 ZC3H8 IGIP NEGR1 ERO1A ALG1 CCDC50 AMMECR1 UBALD2 KCNT2 GLTP EPM2AIP1 TMEM68 SMPDL3B CDC25B FLVCR1 CHCHD7 BNIP2 MEX3D TMEM69 SLC66A1 DSG2 ITGA2 COA6 IFTAP TSPAN18 RAB3IP TTC14 ACSS3 XPO5 PSMA7 HSBP1L1 FAM168B WNT3 STRIP2 TMOD3 KDM1B ITGA9 SNX5 OGN VAT1L FREM1 PSMA5 HNMT ZNF273 ZBED5 NFIC SDC1 PDE7B SLC52A2 SLC38A10 TMX2 ERO1B ZUP1 SIX5 ALPK3 MB21D2 MMP16 B3GLCT PRUNE2 DCBLD2 SGCB LARP4 MTARC1 CHIC1 IL17RB ZNF10 NKX2-3 ATP5F1B POLR3A CGNL1 CYB5B PPM1M MSI2 DCTPP1 THYN1 LHFPL6 BSPRY PTGES2 S1PR3 TMCC1 FAM171B FERMT1 SLC45A4 KLHDC8B TFDP2 ISOC2 HOOK1 ADRM1 CEMIP2 AAMP PIK3CA PPP1CB PCDHB15 KLF12 ARHGEF26 PPP1R14A KCNQ4 ATP13A1 FARSA NEURL1B TMEM102 TOR3A ZSWIM6 ARHGEF10 SLC27A4 KLHDC1 CAB39L MRM2 GMCL1 EAF1 AP1S2 UQCC3 HEATR3 TXN ZMAT1 PRNP PNPO SPTLC2 SACK1H AMD1 PHF1 TCEAL3 ACAP2 GID4 TMEM171 PRTG RTL8C HERC1 NFIA TAF9B MRPL4 TCEAL7 IRF6 RIMKLB ZDHHC20 CRBN MANEAL ABCB1 UTRN ZDHHC6 STEAP4 ASXL1 PIP4K2A KLHL42 GLI2 TSEN54 ATL1 MRRF PCDH18 AFF3 CD1E KRT19 GPN2 IDH3A HDGFL3 DHFR TMEM33 DCLK1 PCDH20 LEPROT SLC60A2 HSPB7 PRDX2 MGME1 SLC25A39 TBCK GTF3C5 ARL17A LMF1 DNPEP APEH ANO6 SYNJ2BP KATNAL1 CLMN ANKRD28 TRIM15 AACS CCDC107 TMTC1 GPATCH4 NRBP2 SLC35B4 EGR1 TTC7B HEYL GSTO2 TTC23 TMEM141 CDK5RAP1 IQGAP3 INPP4A RAB11FIP1 PLEKHG4 PEX13 ZDBF2 LOXL4 DDRGK1 DPP3 CNOT10 DOCK11 CEP126 BDH2 CNOT11 AGMAT ZNF880 MRPL52 PRKG1 MSRB2 FANCF PTDSS1 SHISA3 FHL1 PRKAB2 LIX1L SLC4A11 WWC3 DAZAP1 FAM111B SH3BGRL SCARA3 WDR74 DEDD2 SEC62 WDPCP MTR CHCHD1 CMC1 PDZD8 PHLDA2 DHX33 TMEM177 SYNPO2 PTPRS SYTL4 SPIDR DDX5 ZBTB24 GSS NAF1 FAM110A DIO2 BCAP29 NFS1 IRAK1 HSPD1 DUSP22 CASP6 MRPL14 USP51 PLEKHH2 GSDMD YEATS4 HPDL EPCAM ACVR2A TIMM10 CNNM4 HDAC1 PSMD3 NHSL3 NTN4 PCNX1 HOXB9 KLC1 MAN1C1 COX5A PYCR3 C1QTNF2 EBPL PFDN6 PTBP3 PTBP2 TENM2 PAK6 ZFP90 TRUB1 SFXN2 PEAR1

Column: peerj-08-8504-s002.xls-yellow-genesymbol
Genes (228): LYAR BARD1 SLC25A17 LMNB2 ESPL1 CEP78 ZGRF1 TUBB NUF2 EIF4A3 CENPO CPEB2 SCD EBNA1BP2 GTPBP4 SKA2 TEAD4 SASS6 SNRNP40 HSPA14 TOP2A GMNN KIF4A IPO4 ANLN MCM5 DDX28 TAF5 RSRC1 ZMYND19 CDCA3 RMI2 HELLS PDCD2L RECQL4 TBC1D31 MAGOHB DEPDC1B SUV39H2 POC1A SLC25A19 ODF2 MRPL47 SGO1 POLR1B ATAD2 DCUN1D5 CIRBP RUVBL1 DIAPH3 CENPW MRPS30 NCAPD2 EMC8 BID HAUS2 PNPT1 LSM5 UBE2T C5orf34 MND1 GINS3 FIGNL1 CCT6A TRMT5 DEPDC1 PCMTD1 CPSF3 WDR3 WDHD1 NOP58 DCLRE1B PCSK9 NAA25 CENPK TCF19 SDE2 RCC2 TK1 COA7 GTPBP3 MRPL37 PSAT1 CKAP2 ABCE1 WDR5 DTL ARL6IP6 RTKN2 ASF1B CCDC178 UHRF1 MIS18A TERF2 PRR11 DDX55 TACC3 CENPH CDCA4 CMC2 TMPO CDK1 TRIM59 DNMT1 PKM FBXO5 C1orf74 INTS2 PCNA TUBG1 RPF2 OTULIN CMSS1 GRPEL2 ENO1 ZNF367 DTYMK CPSF2 CDC123 MYBL2 TXNL4B CKAP5 SNRPA1 FANCB RRM2 SELENOI PHF19 TARS1 DDIAS QSOX2 DARS2 FANCD2 NSUN2 MRPS23 MPLKIP RHNO1 KLHL18 CCDC77 ACACB DYNC2I2 COQ4 USP37 KIF2C CACYBP AFG2B NOL10 ASPM XPO4 NDC1 MTHFD2 SEH1L KNSTRN PCLAF FANCM MRPL9 NUDCD1 HMGB3 PSMD13 NOL9 TONSL UTP4 PARP2 PSMB3 SGO2 ECE2 BCL2L12 MCM3 KNL1 CENPN CDKN3 MZT1 PARPBP CKAP2L MTFR2 CDT1 CDCA2 DDX39A NOC3L CIP2A RRP7A E2F7 FANCI NUP35 YDJC MTHFD1L AHSA1 EIF1AD HASPIN SKA3 CEP76 C16orf89 SAPCD2 SSB DKC1 GINS4 LTV1 DDX21 CCNB1 PDK4 CDCA5 SCLY CENPU HAUS8 ALYREF CDC25A TSR1 AUNIP KPNA2 RCC1 GEMIN5 TRUB2 SMC4 GEN1 MCM10 NTMT1 CEP85 NIP7 MASTL NME1 EZH1 TICRR CENPL SNRPC CHML RAD18 SCARA5 TIMM50 CLSPN
